Source: Rummagene, which extracts columns of genes from supplementary tables. Genes are given as human symbols even where the study used another organism, and not in the table's order.

Genes (152): ABCF1 ADAM17 AKAP12 ASB3 BAK1 BAX BBC3 BCL2L1 BEX3 BIK BIRC5 BNIP2 BNIP3L BOK CASP3 CASP6 CASP8 CASP8AP2 CCND3 CCNF CCNG2 CCNH CD70 CDKN1A CDKN2A CEP55 DAP DAP3 DAXX DEDD2 DIRAS1 DNAJB6 DPF2 ECT2 EI24 FAIM FAS FOS FOSL1 GAPDH GMFB GPS1 HIP1R HRAS HSF1 HSPA14 HSPA1A HSPA1L HSPA2 HSPA4 HSPA5 HYOU1 IFT57 IGFLR1 IKBKG IRAK1 ISG15 JUNB LIG4 LYAR MADD MALT1 MAP3K14 MAPK11 MAPK12 MAPK6 MAPK7 MAPK8IP1 MAPK8IP2 MATR3 MCL1 MCRS1 MDM2 MNT MPC1 MRTFA MYCN MYO18A NDUFA13 NFKB1 NFKBIA NKIRAS1 NKIRAS2 NME6 NPC2 OTUB1 OTUD5 OTUD6B PARP1 PAWR PCNA PDCD10 PDCD2 PDCD4 PDCD5 PDCD6 PEA15 PES1 PGGHG PHACTR2 PHLDA1 PIAS4 PIDD1 PPM1D PPP1R15A PQBP1 PSMD2 PYCARD RAB40B RASL10B RASSF1 RBBP4 RELA RELT RERG RFC1 RHEB RIT1 RRAD SFN SFRP1 SHISA4 SLC25A4 SLC25A5 SOCS2 SOCS6 STAMBP STAT1 STAT5B TANK TAX1BP1 TFE3 TICAM1 TM2D1 TM2D3 TNFRSF1A TNFRSF25 TNFSF4 TNIP1 TOLLIP TP53 TP53BP2 TP73 TRADD TRAF2 TRAP1 TRIM28 TUBA1B TUBB UNC5B WSB1 ZFAND5
Column: oncotarget-06-23688-s004.xlsx-DEG_table-Gene_name
Caption: The list is a selection from **SM Table 1**

Genes (32): CREB1 E2F1 E2F3 E2F4 E2F6 EBF1 EGR1 EHF ELF1 ELK1 ELK4 ETS1 FLI1 GABPA HINFP INSM1 KLF5 NFKB1 NFYA NFYB NRF1 PAX5 REL RELA REST SP1 SP2 SPIB TFAP2A TFAP2C THAP1 ZBTB33
Column: oncotarget-06-23688-s009.xlsx-Pscan-Jaspar_48h-TF_NAME
Caption: Other related information is available from SM Tables 4-5 (interactions in co-expression networks), **SM Tables 6**

Genes (17): CREB1 E2F1 E2F3 E2F4 EGR1 ESR1 FLI1 HINFP KLF5 NFKB1 NFYA NFYB NRF1 RELA REST SP1 SP2
Column: oncotarget-06-23688-s009.xlsx-Pscan-Jaspar_72h-TF_NAME
Caption: Other related information is available from SM Tables 4-5 (interactions in co-expression networks), **SM Tables 6**

Genes (32): CREB1 CTCF E2F1 E2F3 E2F4 E2F6 EGR1 EGR2 EHF ELK1 ELK4 ESR1 ETS1 GABPA HINFP IRF1 KLF5 NFKB1 NFYA NFYB NR2C2 NRF1 PAX5 PLAG1 REL RELA SP1 SP2 TFAP2A TFAP2C THAP1 ZBTB33
Column: oncotarget-06-23688-s009.xlsx-Pscan-Jaspar_96h-TF_NAME
Caption: Other related information is available from SM Tables 4-5 (interactions in co-expression networks), **SM Tables 6**

Genes (13): BHLHE40 EBF1 ID1 MYC NFKB1 NFKB2 NFYA NFYB NFYC SP1 STAT3 TFCP2L1 ZEB1
Column: oncotarget-06-23688-s010.xlsx-TF_ensembl-Transcription_Factors_Ensembl
Caption: related information is available from SM Tables 4-5 (interactions in co-expression networks), SM Tables 6-**7**

Genes (12): BHLHE40 EBF1 MYC NFKB1 NFKB2 NFYA NFYB NFYC SP1 STAT3 TFCP2L1 ZEB1
Column: oncotarget-06-23688-s010.xlsx-TF_ensembl-Unnamed_2
Caption: related information is available from SM Tables 4-5 (interactions in co-expression networks), SM Tables 6-**7**

Genes (6): BAX BIK CASP8 FADD FAS TOLLIP
Column: oncotarget-06-23688-s003.xls-48h-Unnamed_0; oncotarget-06-23688-s003.xls-72h-Unnamed_0; oncotarget-06-23688-s003.xls-96h-Unnamed_0
Caption: BIK and BAX has confirmed the signals obtained from microarray analysis (see evidences from **SM qRT-PCR**)

Genes (66): ABCF1 BAK1 BAX BBC3 BCL2 BCL2L1 BID BIK CASP8 CCND3 CCNF CDK4 CDKN1A CDKN2A CHUK CRADD DAP DAXX FADD FAS FOS GPS1 HIP1R HSPA1A HSPA2 HYOU1 IKBKG IRAK1 JUNB MADD MALT1 MAP2K7 MAP4K4 MAPK11 MAPK12 MAPK8IP1 MAPK8IP2 MCL1 MNT NFKBIA NFKBIB NPC2 OPTN PAX2 PEA15 PES1 PIAS4 RASSF1 RELA STK4 TANK TAX1BP1 TFE3 TICAM1 TLR3 TNFAIP3 TNFRSF1A TNIP1 TOLLIP TP53 TRADD TRAF2 TRIM28 TRPC4AP TUBB VDAC1
Column: oncotarget-06-23688-s007.xlsx-GenemaniaCoexpression48h-Gene_1
Caption: Other related information is available from **SM Tables 4**

Genes (67): ABCF1 BAK1 BAX BBC3 BCL2 BCL2L1 BIK BOK CCND3 CCNF CCNG2 CDK4 CDKN1A CDKN2A DAP DAXX DIRAS1 FADD FAS FOS GPS1 HIP1R HSF1 HSPA1A HSPA2 HYOU1 IKBKG IRAK1 JUNB MADD MALT1 MAP4K4 MAPK12 MAPK8IP1 MAPK8IP2 MCL1 MNT MRTFA MYO18A NFKBIA NFKBIB NKIRAS1 NKIRAS2 NPC2 OTUD5 PEA15 PES1 PHACTR2 PIDD1 RASL10B RASSF1 RELA RELT TANK TAX1BP1 TFE3 TICAM1 TNFAIP3 TNFRSF1A TNIP1 TOLLIP TP53 TRADD TRAF2 TRIM28 TUBB VDAC1
Column: oncotarget-06-23688-s007.xlsx-GenemaniaCoexpression48h-Gene_2
Caption: Other related information is available from **SM Tables 4**

Genes (40): ATF2 ATF3 BAK1 BAX BCL2L1 CALCOCO1 CASP8 CD40 DAXX DDIT3 FADD FAS FOS FOSL1 HSPA1A IL1RAP IRAK1 JUN JUNB MAF MAFB MAPK11 MAPK8IP2 MDM2 PPM1D QSOX1 RNF11 RRAD SFN TAX1BP1 TICAM1 TNFAIP3 TOLLIP TP53 TP73 TRAF2 TRIM25 TRIM28 VDAC1 ZNF45
Column: oncotarget-06-23688-s007.xlsx-GenemaniaCoexpression72h-Gene_1
Caption: Other related information is available from **SM Tables 4**

Genes (41): ATF2 BAK1 BCL2L1 BIK BOK CASP8 CD40 DDIT3 DEDD2 FADD FAS FOS FOSL1 HSF1 HSPA1A IRAK1 JUN JUNB MAF MAFB MAPK11 MAPK12 MAPK8IP2 MDM2 MRTFA NPC2 OTUD6B PPM1D RASL10B RASSF1 RRAD SFN TAX1BP1 TICAM1 TNFAIP3 TOLLIP TP53 TP73 TRAF2 TRIM28 VDAC1
Column: oncotarget-06-23688-s007.xlsx-GenemaniaCoexpression72h-Gene_2
Caption: Other related information is available from **SM Tables 4**

Genes (104): ADAM17 AKAP12 BAK1 BAX BCL2 BCL2A1 BCL2L1 BCL2L11 BEX3 BIK BIRC5 BNIP2 BNIP3 BNIP3L CASP3 CASP6 CCDC141 CCNG2 CCNH CD70 CDK7 CDKN1A DAP3 DNAJB6 DPF2 ECT2 EI24 FAIM FAS GAPDH GAPDHS GMFB GPS1 HRAS HRK HSPA14 HSPA1A HSPA1L HSPA2 HSPA4 HSPA5 HSPA6 IKBKG ISG15 LIG4 MAPK6 MAPK7 MATR3 MCL1 MCRS1 MNT MPC2 NDUFA13 NFKB1 NFKBIA OTUB1 PARP1 PCNA PDCD10 PDCD2 PDCD2L PDCD4 PDCD5 PDCD6 PGGHG PPM1D PPP1R15A PPP1R15B PQBP1 PSMD2 PYCARD RAB40B RBBP4 RELL1 RELT RERG RFC1 RHEB RIT1 RRAD SEC63 SEPTIN7 SFRP1 SIAH1 SLC25A4 SLC25A5 SOCS2 SOCS6 STAMBP STAT1 STAT5B TAX1BP1 TM2D1 TM2D2 TNFAIP3 TNFRSF25 TNFSF4 TNIP2 TP53BP2 TRAP1 TUBA1B UNC5B WSB1 ZFAND5
Column: oncotarget-06-23688-s007.xlsx-GenemaniaCoexpression96h-Gene_1
Caption: Other related information is available from **SM Tables 4**

Genes (108): ADAM17 AKAP12 ASB3 BAK1 BAX BCL2 BCL2A1 BCL2L1 BCL2L11 BEX3 BIK BIRC5 BNIP2 BNIP3 BNIP3L CASP3 CASP6 CCNG2 CCNH CD70 CDK7 CDKN1A CEP55 DAP3 DNAJB6 DPF2 ECT2 EI24 FAIM FAS GAPDH GAPDHS GMFB GPS1 HRAS HSPA14 HSPA1A HSPA1L HSPA2 HSPA4 HSPA5 HSPA6 IFT57 IGFLR1 IKBKG LYAR MAPK6 MAPK7 MATR3 MCL1 MCRS1 MNT MPC1 MPC2 MYCN NDUFA13 NFKB1 NFKBIA NME6 OTUB1 PARP1 PAWR PCNA PDCD10 PDCD2 PDCD4 PDCD5 PDCD6 PGGHG PHLDA1 PPM1D PPP1R15A PPP1R15B PQBP1 PSMD2 PYCARD RAB40B RBBP4 RELT RERG RFC1 RHEB RIT1 RRAD SEPTIN7 SFRP1 SHISA4 SLC25A4 SLC25A5 SOCS2 SOCS6 STAMBP STAT1 STAT5B TAX1BP1 TM2D1 TM2D2 TM2D3 TNFAIP3 TNFRSF25 TNFSF4 TNIP2 TP53BP2 TRAP1 TUBA1B UNC5B WSB1 ZFAND5
Column: oncotarget-06-23688-s007.xlsx-GenemaniaCoexpression96h-Gene_2
Caption: Other related information is available from **SM Tables 4**

Genes (22): BCL2 CDKN2C DAPK1 DEK E2F3 GRHL3 MTCP1 NUP153 POSTN RPS6KA1 SCLY SENP1 SH3KBP1 SLF2 TIA1 TLK1 TM2D1 TMEM260 TRUB2 TWIST1 UVRAG ZMYM3
Column: oncotarget-06-23688-s008.xlsx-GeneMania_interactions_Markers-Gene_1
Caption: Other related information is available from SM Tables 4-**5**

Genes (12): CDH11 DAPK1 DEK E2F3 KIF14 MDM4 MYCN NUP153 SYK TIA1 TWIST1 UVRAG
Column: oncotarget-06-23688-s008.xlsx-GeneMania_interactions_Markers-Gene_2
Caption: Other related information is available from SM Tables 4-**5**

Paper: PMC4695145
